Source: Rummagene, which extracts columns of genes from supplementary tables. Genes are given as human symbols even where the study used another organism, and not in the table's order.

Genes (272): ACIN1 ACP3 ACTB ACTN4 ADAR AEBP1 AGL AGR2 AGT AGTR1 AIP AKR7A3 AMFR ANOS1 AP2M1 AP3D1 APBA2 APOC4 APOD ARF1 ARF4 ARL1 ARNT2 ASAH1 ATG13 ATG4B ATP5PO ATP6AP1 BAGE BCAM BMP6 BNIP3 BUB3 C1S CACNA1D CALR CAMK2B CAPG CASP3 CASP9 CCND3 CD14 CD151 CD164 CD24 CD48 CD93 CD99 CDC25B CDH12 CDK16 CDKN2A CDR2L CHMP1A CITED1 CKAP4 CLDN5 CNP CRABP1 CREBL2 CSF1R CSK CTNS CUL3 DAAM1 DCLRE1A DDX21 DENND2B DFFB DGKD DIO2 DMTN DNAJA1 DNAJC4 DPP6 DRG2 DSC1 DUSP14 EBP EDN3 EDRF1 EEF1A1 EFCAB14 EIF4A2 ELOA EMP1 EPS8 ERBB3 ERCC1 ERCC8 EVI5 EXTL3 EZR F2R F2RL1 FAH FAM193A FKBP4 FLOT1 FOLR1 FTH1 FUT9 GABARAP GABRA6 GHRHR GNPAT GP9 GRIK1 GRM7 GSTA2 H4C11 HADHA HADHB HLA-DPB1 HLA-DQB1 HLA-DRA HNRNPC HNRNPDL HOMER2 HOXD3 HYAL2 ICAM1 IER3 IKBKG IL12B IL18 INPP5F IRF4 ITGAL JADE2 KCNH2 KCNJ2 KDM6B KLK2 KLK3 KRTAP5-9 LIPC LRP8 LSP1 LTA LTA4H LYN MAP3K8 MAPK14 MAPK7 MEST MKI67 MLANA MLEC MTA1 MTHFD1 MYD88 MYT1L NAT1 NCAM2 NCSTN NEU1 NEU3 NOS2 NR4A2 NTHL1 OLFM1 OS9 P2RY14 P4HB PAK2 PARG PARP2 PCF11 PCSK6 PCYT1A PDIA3 PFN2 PGM1 PIAS3 PKIA PKN1 PLA2G2A PLCG2 PNMT POLA2 POLR2J PPP1R3D PRAME PRCP PRKAA2 PROM1 PRPF6 PSG11 PSG3 PSG9 PSMA4 PSMC6 PSME2 PTHLH PTK7 PTPRN2 PWP1 PYY RAB1A RAB6A RAC1 RAD23A RAPGEF3 RBM14 RBM4 RBMX RHCE RNASEH1 RNF13 RPE RPL10 RPL18 RPL18A RPL23A RPL27A RPL29 RPL32 RPL41 RPL8 RPS10 RPS11 RPS21 RPS24 RPS4X RRAS RTL8C RXRG SELL SEPTIN7 SERPINA1 SERPINB2 SERPINE1 SFTPD SHC1 SHROOM2 SLC31A2 SMARCD1 SMC2 SNTB1 SOD2 SPAAR SPARC SPI1 SPP1 SPTB SRSF5 SULT1A1 TAF4 TCF7 TCP1 TFIP11 THEMIS2 TMEM115 TNFAIP2 TNNT3 TPM2 TRIM15 TSPAN4 TST TTR TUBA1B UBE2I UBE2S UNC119 VARS2 YIF1A ZC3H7B ZFAND5 ZNF230 ZNF536 ZNF84
Column: 1471-2105-8-276-S2.xls-file2-Unnamed_4
Caption: • Probes_With_SNPs.xls file: 7,**2**  Additional file 2Probes having SNP at mismatch location. The listing of probes having a SNP exactly the 13th position in the probe sequence. It also includes the probes that have SNPs at other position in addition to 13th position  Click here for file

Paper: PMC1959249
